Paper: PMC3584806
Source: Rummagene, which extracts columns of genes from supplementary tables. Genes are given as human symbols even where the study used another organism, and not in the table's order.

Column: ijo-40-04-0914.nxml--Kinase
Caption: The activity of protein kinases shown in **Table I**  Specificity of AS104 [ethyl 2-(3,3-dibenzyl1-triazenyl)-1H-pyrido(2,3-c)pyrrolo-3-carboxylate]ABL1ABL2/ARGAMPK (A1/B1/G1)ASK1/MAP3K5Aurora ABRAFc-KitCAMK1aCAMKK1CAMKK2CDK1/cyclin A2CDK2/cyclin ACHK1CHK2CK1eCK2aCK2a2COT1/MAP3K8DYRK1/DYRK1AEGFREPHA1EPHB4ERBB4/HER4ERK1ERK2/MAPK1FGFR1FGFR2FGFR3FGFR4FLT1/VEGFR1FLT3FLT4/VEGFR3IGF1RJAK3JNK2KDR/VEGFR2LCKLINK1LKB1LYNMEK1MKK6MLK1/MAP3K9MST1/STK4mTOR/FRAP1PIM1PIM2PIM3RAF-1
Genes (26): ABL1 BRAF CAMKK1 CAMKK2 CHEK1 CHEK2 EGFR EPHA1 EPHB4 FGFR1 FGFR2 FGFR3 FGFR4 FLT3 IGF1R JAK3 LCK LYN MAP2K1 MAP2K6 MAPK3 MAPK9 PIM1 PIM2 PIM3 STK11
